Paper: PMC6794913
Gene lists read by software from the paper's tables and supplementary files (Rummagene). Names were converted to human gene symbols, whatever the organism studied; row order is not kept.

Column: 12885_2019_6167_MOESM3_ESM.xlsx-Supplementary_Table_6-Unnamed_1
Caption: test to test to detect differences in risk factors and pathological classifications (Additional file **3**)  Additional file 3: Tables S1-S19
Genes (348): AADAT ACKR2 ACKR5 ADAMTSL2 ADH1C ADH4 ADIRF ADRA1A ADRA2B AFM AGXT2 AKR1B10 AKR1B15 AKR1D1 AKR7A3 ALDH8A1 ALPL ANGPTL1 APLN APOA4 APOBEC3B APOF ASPDH ASPG ATOH8 AURKA AURKB AVPR1A B4GALNT1 BCAN BCHE BCO2 BHMT BIRC5 C1QL1 C1QTNF1 C20orf204 C7 C9 CA9 CABYR CAMK2N2 CBLN1 CCL14 CCL19 CCL21 CCN1 CCNB1 CD1D CD34 CD5L CDA CDC20 CDC6 CDCA3 CDHR2 CDK1 CDKN2C CDT1 CEACAM6 CETP CFP CHST4 CLEC4G CLEC4M CLRN3 CNDP1 COL2A1 COL7A1 COX6A2 COXFA4L2 CPLX2 CPS1 CRHBP CSAG1 CSRNP1 CST1 CST2 CTAG1A CTAG1B CTAG2 CXCL12 CXCL14 CXCL2 CYP1A1 CYP1A2 CYP26A1 CYP2A13 CYP2A6 CYP2A7 CYP2B6 CYP2C19 CYP2C8 CYP2C9 CYP2E1 CYP3A4 CYP3A7 CYP3A7-CYP3A51P CYP4A11 CYP4A22 CYP8B1 DBH DCAF4L2 DCN DIRAS3 DNASE1L3 DTX1 DUSP9 E2F1 ECEL1 ECM1 EEF1A2 EGR1 ENAM EPCAM EPO EPS8L3 F2RL3 F9 FABP1 FAM151A FBP1 FCGR2B FCN2 FCN3 FETUB FGFBP2 FITM1 FOS FOSB FOXM1 FOXS1 FXYD1 FXYD2 GABBR1 GAGE12G GAGE2E GBP7 GCGR GDF2 GGT6 GHR GLS2 GLYAT GNMT GPC3 GPD1 GSPT2 GSTZ1 GYS2 H2AC17 H3C2 HAL HAMP HAND2 HAO2 HBA1 HBA2 HBB HBD HEPACAM HEPN1 HGFAC HOGA1 HOXA13 HOXD9 HPGD HRCT1 HSD17B13 HTR1D ID1 IGF1 IGF2 IGFALS IGFBP3 IGL IGLL5 INS-IGF2 ITPKA IYD JCHAIN KCNE5 KCNF1 KDM8 KIF20A KIFC1 KLK11 KRT19 KRT20 LCAT LCN2 LECT2 LGI4 LILRB5 LOC102724971 LPA LRCOL1 LY6E MAD2L1 MAGEA1 MAGEA12 MAGEA2 MAGEA2B MAGEA3 MAGEA6 MAGEA8 MAGEC1 MAGEC2 MARCO MBL2 MCM2 MDK MFAP3L MFAP4 MFSD2A MKI67 MMP11 MMP7 MOGAT2 MT1A MT1B MT1E MT1F MT1G MT1H MT1HL1 MT1M MT1X MT2A MT3 MUC13 MUC6 MYH4 MZB1 NAT2 NGFR NNMT NOTCH3 NPC1L1 NQO1 NTS NXPH4 OAT ODAM OGDHL OR2I1 OXT PAEP PAGE2 PAGE2B PAGE4 PCK1 PGC PGLYRP2 PHLDA1 PHYHD1 PITX1 PKMYT1 PLGLB1 PLGLB2 PLIN1 PLK1 PLVAP PMCH PODN PPP4R3C PRAME PRAMEF4 PRC1 PRELP PRSS22 PRSS8 PTP4A3 PTTG1 PZP RAB25 RCAN1 RDH16 REG1A REG3A RND3 RRM2 S100A8 S100P SAA1 SAA2 SAA2-SAA4 SAA4 SDS SERPINA11 SERPINE1 SERTM2 SEZ6L2 SFN SFRP5 SLC10A1 SLC19A3 SLC22A1 SLC22A12 SLC25A47 SLC26A6 SLC34A2 SLC39A5 SLC51B SLCO1B3 SLITRK3 SMIM24 SOCS2 SOCS3 SPARCL1 SPINK1 SPP1 SPP2 SPX SRARP SRD5A2 SSX1 STC2 STEAP4 TACSTD2 TCF19 TCIM TDO2 TEDC2 TFF2 TFPI2 THRSP THY1 TM4SF20 TMEM82 TNFRSF4 TOP2A TPBGL TROAP TSLP TTC36 TUBA3C UBD UBE2C UBE2T UPK3A UROC1 VNN1 XAGE1A XAGE1B ZG16 ZIC2 ZWINT

Column: 12885_2019_6167_MOESM3_ESM.xlsx-Supplementary_Table_7-Unnamed_1
Caption: test to test to detect differences in risk factors and pathological classifications (Additional file **3**)  Additional file 3: Tables S1-S19
Genes (366): AADAT ACKR5 ADAMTSL2 ADH1A ADH1C ADH4 ADRA1A ADRA2B AFM AKR1B10 AKR1B15 AKR1D1 AKR7A3 ALDH3A1 ALDH8A1 ALDOB ALPL AMIGO3 ANGPTL1 APLN APOA4 APOBEC3B APOF ARID3C ASPG ATF5 AURKA AURKB AVPR1A B4GALNT1 BCAN BCHE BCO2 BEX1 BGN BHMT BIRC5 C11orf96 C1QTNF1 C1QTNF3 C20orf204 C7 C9 CA9 CABYR CAMK2N2 CBLN1 CCL14 CCL19 CCL21 CCL4 CCN1 CCN5 CCNB1 CD163 CD1D CD34 CD4 CD5L CD79A CDA CDC20 CDC6 CDCA3 CDHR2 CDK1 CDKN2C CDT1 CETP CFP CHP2 CHST4 CLEC4G CLEC4M CLRN3 CNDP1 COL2A1 COL7A1 COXFA4L2 CPLX2 CRHBP CRIPTO3 CSAG1 CSRNP1 CST1 CST2 CST4 CTAG1A CTAG1B CTAG2 CXCL12 CXCL14 CXCL2 CYP1A2 CYP26A1 CYP2A13 CYP2A6 CYP2A7 CYP2B6 CYP2C19 CYP2C8 CYP2E1 CYP3A4 CYP4A11 CYP4A22 DBH DCAF4L2 DCN DIRAS3 DNASE1L2 DNASE1L3 DTX1 DUSP2 DUSP5 DUSP9 E2F1 ECEL1 ECM1 EGR1 ENAM EPCAM EPHA2 EPO EPS8L3 F2RL3 F9 FABP1 FBP1 FCGR2B FCN2 FCN3 FGFBP2 FGFR2 FITM1 FOS FOSB FOXM1 FOXS1 FXYD1 FXYD2 GABBR1 GAGE12G GAGE2E GAS1 GCGR GDF2 GGT5 GGT6 GHR GLS2 GPC3 GPD1 GSPT2 GSTZ1 GYS2 H2AC17 H2BC17 H3C10 H3C2 H4C14 H4C15 HAL HAMP HAND2 HAO2 HBA1 HBA2 HBB HBD HEPACAM HEPN1 HGFAC HOGA1 HOXA13 HOXD9 HPGD HRCT1 HSD17B13 HTR1D ID1 IGF1 IGF2 IGFALS IGFBP3 IGL IGLL5 INS-IGF2 ISLR ITPKA IYD JCHAIN KCNF1 KDM8 KIF20A KIFC1 KLK11 KRT19 KRT7 LCAT LCN2 LGI4 LILRB5 LOC102724971 LPA LRCOL1 LUM LY6E MAGEA1 MAGEA12 MAGEA2 MAGEA2B MAGEA3 MAGEA6 MAGEA8 MAGEC1 MAGEC2 MARCO MBL2 MCM2 MDK MFAP4 MFSD2A MKI67 MMP11 MMP7 MOGAT2 MS4A6A MT1A MT1E MT1F MT1G MT1H MT1HL1 MT1M MT1X MT2A MT3 MUC13 MUC6 MZB1 NAT2 NGFR NNMT NOTCH3 NPC1L1 NQO1 NTS NXPH4 ODAM OGDHL OIT3 OXT P2RY13 PAEP PAGE2 PAGE2B PAGE4 PCK1 PDX1 PGC PGLYRP2 PITX1 PKP3 PLGLB1 PLGLB2 PLK1 PLVAP PMCH PODN PPP4R3C PRAME PRAMEF4 PRC1 PRELP PRSS22 PRSS8 PTGDS PTP4A3 PTTG1 PZP RAB25 RBP7 RDH16 RECQL4 REG1A REG3A RGPD1 RGPD2 RGS1 RGS2 RND2 RND3 RRM2 S100A8 SAA4 SDS SERPINA11 SERPINE1 SEZ6L2 SFN SFRP5 SLC10A1 SLC19A3 SLC22A1 SLC22A7 SLC25A47 SLC26A6 SLC34A2 SLC39A5 SLCO1B3 SLITRK3 SMIM24 SNCG SOCS2 SOCS3 SPARCL1 SPINK1 SPINT1 SPP2 SPRYD4 SPX SQLE SRARP SRD5A2 SSX1 STC2 STEAP3 STEAP4 SYT13 SYT7 TACSTD2 TCF19 TCIM TDO2 TEDC2 TFPI2 THBS1 THEM5 THRSP THY1 TK1 TM4SF20 TMEM82 TNFRSF4 TOP2A TPBGL TRIM16 TROAP TSLP TSPYL5 TTC36 TTC9 UBD UBE2C UBE2T UPK3A UROC1 VNN1 VSIG2 VSIG4 XAGE1A XAGE1B ZFP41 ZG16 ZIC2 ZWINT

Column: 12885_2019_6167_MOESM3_ESM.xlsx-Supplementary_Table_8-Unnamed_1
Caption: test to test to detect differences in risk factors and pathological classifications (Additional file **3**)  Additional file 3: Tables S1-S19
Genes (339): AADAT ACKR2 ACKR5 ACSM5 ADH1C ADH4 ADH6 ADIRF ADRA1A ADRA2B AFM AGXT2 AKR1B10 AKR1B15 AKR1D1 AKR7A3 ALPI ALPL ANGPTL1 APLN APOA4 APOF ASPDH ASPG ATOH8 AURKA AURKB AVPR1A B4GALNT1 BCAN BCHE BCO2 BHMT BIRC5 C1QL1 C1QTNF1 C20orf204 C6 C7 C9 CABYR CCL20 CCL21 CCNB1 CD1D CD24 CD34 CD5L CDC20 CDC6 CDCA3 CDHR2 CDK1 CDT1 CETP CFHR3 CFHR4 CFP CHST4 CLDN2 CLEC4G CLEC4M CLRN3 CNDP1 COL1A1 COL2A1 COL4A1 COL4A2 COX6A2 COXFA4L2 CPLX2 CPNE6 CPS1 CRHBP CRYAA CSAG1 CSRNP1 CTAG1A CTAG1B CTAG2 CXCL12 CXCL14 CXCL2 CXCL5 CYP1A1 CYP1A2 CYP26A1 CYP2A13 CYP2A6 CYP2A7 CYP2B6 CYP2C19 CYP2C8 CYP2C9 CYP2E1 CYP3A4 CYP3A7 CYP3A7-CYP3A51P CYP8B1 DBNDD1 DCAF4L2 DCN DHODH DIRAS3 DKK1 DMRTA1 DNASE1L3 DPYS DUSP9 E2F1 ECEL1 ECM1 EEF1A2 EPO EPS8L3 F2RL3 F9 FABP1 FAM151A FBP1 FCGR2B FCN2 FCN3 FETUB FGFBP2 FITM1 FOS FOSB FOXM1 FOXS1 FXYD1 GABBR1 GABRE GADD45G GAGE12G GAGE2E GBP7 GCGR GDF2 GGT6 GHR GLS2 GLYAT GLYATL1 GNMT GPC3 GSTA5 GSTZ1 GYS2 HAMP HAND2 HAO2 HBD HEPACAM HEPN1 HGFAC HKDC1 HOGA1 HOXA13 HOXD9 HP HPD HPGD HPR HSD11B1 HSD17B13 IGF1 IGF2 IGFALS IL1RN INS-IGF2 ITPKA IYD JCHAIN KCNE5 KCNF1 KDM8 KIF20A KIFC1 KLK11 KRABD1 KRT19 KRT20 KRT23 LCAT LECT2 LGI4 LPA LRCOL1 LY6E MAD2L1 MAGEA1 MAGEA12 MAGEA2 MAGEA2B MAGEA3 MAGEA6 MAGEA8 MAGEC1 MAGEC2 MARCO MBL2 MCM2 MDK MFAP3L MFAP4 MFSD2A MKI67 MMP11 MMP7 MOGAT2 MSX1 MT1A MT1B MT1E MT1F MT1G MT1H MT1HL1 MT1M MT1X MT2A MT3 MUC13 MUC6 MYH4 NAT2 NEU4 NGFR NKX3-1 NNMT NOTCH3 NPC1L1 NR1I2 NXPH4 OAT OR2I1 OXT PAEP PAGE2 PAGE2B PAQR4 PBLD PCK1 PGC PHLDA1 PHYHD1 PITX1 PKMYT1 PLEK2 PLGLB2 PLIN1 PLK1 PLVAP PMCH PPP1R1A PPP4R3C PRAME PRC1 PRODH2 PRSS22 PRSS8 PSRC1 PTP4A3 PTTG1 PZP RAB25 RCAN1 RDH16 RIPPLY1 RRM2 RTL4 S100A8 S100P SAA1 SAA2 SAA2-SAA4 SAA4 SERPINA11 SERPINA7 SERTM2 SEZ6L2 SFRP5 SLC10A1 SLC17A2 SLC19A3 SLC1A1 SLC22A1 SLC25A47 SLC26A6 SLC28A1 SLC34A2 SLC39A5 SLC46A3 SLC51B SLCO1B3 SLITRK3 SNCG SOCS2 SORT1 SPP1 SPP2 SPX SRD5A2 SSTR1 SSX1 STC2 STEAP4 TACSTD2 TCF19 TCIM TDO2 TEDC2 TFF2 TFPI2 THRSP THY1 TM4SF20 TMEM82 TNFRSF4 TOP2A TREM2 TROAP TSLP TTC36 TUBA3C TXNL4B UBD UBE2C UBE2T UBXN10 UGT2B7 UPK3A UROC1 XAGE1A XAGE1B ZG16 ZIC2 ZWINT

Column: 12885_2019_6167_MOESM3_ESM.xlsx-Supplementary_Table_15-Unnamed_4
Caption: test to test to detect differences in risk factors and pathological classifications (Additional file **3**)  Additional file 3: Tables S1-S19
Genes (846): A3GALT2 AARS1 AARS2 AASDH ABHD11 ABHD16A ABO ABRAXAS2 ACACA ACCS ACLY ACOT1 ACP6 ACSL6 ACSM1 ACSM3 ACTG1 ACTR8 ADARB2 ADCY1 AGAP9 AGPAT4 AIG1 AKR7A2 ALG12 ALG1L2 ALG9 ALPP ALX3 AMH AMN AMPH ANKAR ANKK1 ANKRD30BL ANKRD44 ANKRD55 ANKRD65 ANXA6 AP3S2 APAF1 APIP APOBEC3A_B APOM APOOL ARHGAP31 ARHGEF19 ARL11 ARL17A ARL17B ARMH4 ARPIN-AP3S2 ART3 ASB11 ASTL ATAD5 ATP23 ATP4A ATP5IF1 ATP6V1C2 ATXN10 ATXN2L ATXN7 B3GAT3 BAG6 BANP BARD1 BBOF1 BBS2 BCAR1 BCKDHB BCL9L BCR BKGD BLM BMP8A BRCA1 BRI3 BRSK1 BTK BTN3A2 BTNL3 C17orf75 C17orf78 C18orf32 C1S C22orf15 C4A C4B C6orf15 C6orf163 CABIN1 CACHD1 CACNB2 CADM1 CALD1 CAMKV CAPN1 CAPS2 CARD14 CAST CBLN3 CBR1 CC2D2A CCDC125 CCDC137 CCDC146 CCDC174 CCDC7 CCDC85B CCDC88A CCDC90B CCHCR1 CCL23 CCL3L1 CCL3L3 CCL4L1 CCNB1 CCNC CCND3 CCNY CCZ1B CD55 CDC14A CDC23 CDC25B CDC42EP1 CDH1 CDK4 CDSN CELSR2 CENPB CENPQ CENPS CENPS-CORT CENPU CEP192 CEP63 CFAP221 CFAP68 CFAP70 CFAP91 CFDP1 CFH CFHR1 CFHR2 CFLAR CHDH CHEK1 CHEK2 CHORDC1 CKMT1B CLDN4 CLDN7 CLEC16A CLEC1A CLEC3A CLHC1 CLOCK CMPK2 COA6 COG8 COL21A1 COL23A1 COLEC11 COX11 CP CPA5 CPNE1 CPSF1 CPXM2 CR1 CRELD2 CRYBB3 CSMD2 CSN1S1 CTAGE15 CTNNA1 CTSH CUL2 CYP19A1 CYP2D6 CYP2D7 CYP4F11 CYREN CYSTM1 D2HGDH DCAF11 DDX11 DDX25 DDX51 DDX59 DEMA1 DENND2B DHDDS DIXDC1 DLAT DLGAP2 DNAAF19 DNAAF3 DNAH10 DNAJC18 DNAJC8 DNTTIP1 DNTTIP2 DOP1B DPM2 DPP10 DPP6 DRC4 DRC8 DTX2 DUSP8 DYRK3 EFL1 EFTUD2 EIF2S3 EIF6 ELAVL1 ELK3 EML6 EMSY ENOSF1 ENOX1 ENTPD2 ERAP1 ERAP2 ERBB3 ERCC6L2 ERGIC2 ERGIC3 ERICH3 ERN2 ERO1A ETFA F12 F8 FADS1 FADS2 FAM110D FAM13A FAM194C FAM217A FAM221A FAM228B FAM234A FARSB FBP2 FBXL12 FCAR FCRL3 FDXACB1 FEN1 FIBP FLVCR1 FLYWCH1 FLYWCH2 FMN2 FMNL2 FMR1 FN3KRP FPGT FPGT-TNNI3K FPR1 FPR2 FRG2C FTSJ3 GABBR1 GABRP GARIN1A GARIN5A GBP3 GCFC2 GDPGP1 GET1 GET4 GFM1 GFM2 GFUS GGCT GIMAP1-GIMAP5 GIMAP5 GIMAP8 GJA4 GJC1 GLIPR1 GLIPR1L2 GNB1 GNMT GNPDA2 GPATCH2L GPX4 GPX7 GRAPL GREP1 GRIP1 GRK6 GSDMA GSTA1 GSTA2 GSTM1 GSTM2 GSTM3 GSTM4 GSTM5 GTF2H2C GTF2H2C_2 GTF2IRD2 GTPBP4 GTPBP6 GUCA1A GUCA1B GZMH H2AC1 H2BC1 H3C8 HBG2 HBS1L HCAR3 HDAC4 HEATR4 HIBCH HIVEP3 HLA-A HLA-B HLA-C HLA-DPA1 HLA-DPB1 HLA-DQA1 HLA-DQB1 HLA-DRB1 HLA-DRB5 HLA-G HNRNPC HPCAL4 HRNR HSD17B12 HSP90B1 HSPB6 HTR2A HUS1 HYLS1 IFT20 IFT46 IGF2R IGHMBP2 IKBIP IL16 IMMT INHBB INSIG1 INTS1 IQGAP1 IRF1 ISG15 IVD JADE3 KANK3 KANSL1L KCNC4 KCNS3 KDM4C KHNYN KIF26B KIR2DL4 KIR3DL1 KIR3DS1 KLHDC4 KLHL10 KLHL32 KLHL5 KLHL7 KLRF2 KNL1 KRTAP5-3 KYAT3 LARS1 LCMT2 LDAH LDHC LEKR1 LHFPL3 LIAS LIAT1 LPAR3 LPCAT3 LRIG2 LRRC23 LRRC37A3 LRRC41 LRRC52 LRRC61 LRRFIP1 LSM6 LUC7L LXN LY6D MAG MAJIN MAN1C1 MAP2K3 MAPDA MAPK9 MASTL MCF2L MCHR1 MDGA1 MED12L MEIKIN MEIOB MEOX2 MEPCE MESD METTL2B MGAT1 MGST1 MGST3 MICA MICAL1 MICB MIEF1 MIER3 MIP MLYCD MMP1 MMP11 MMP2 MMP27 MMUT MOCOS MOG MORF4L1 MPZL3 MRE11 MRPL19 MRPL21 MRPS10 MT1A MT1G MT1H MT4 MTCH2 MTG2 MTHFSD MTO1 MTRF1L MUC13 MUC22 MYCBPAP MYRFL N4BP2L2 NADK NADSYN1 NANOS3 NBPF10 NBPF3 NBR1 NCCRP1 NECAB2 NFE2L1 NFYC NGDN NGRN NLRP2 NLRP7 NME6 NME7 NMUR1 NOC2L NOC4L NOMO2 NOMO3 NPDC1 NPIPA1 NPR2 NQO2 NR1H2 NRIP3 NRL NSA2 NSFL1C NSMCE4A NSUN4 NT5C3B NTPCR NUCB2 NUDT2 NUP62 OAF OR10H1 OR10H3 OSGIN1 OXNAD1 P2RX2 P2RX6 PACS1 PAFAH1B2 PANX1 PAX8 PAXIP1 PBLD PCDH11X PCDHB15 PCNX2 PDHX PDIK1L PDPR PDXDC1 PEX3 PFN3 PGF PGRMC1 PHACTR1 PHC2 PHTF1 PIDD1 PIEZO1 PIGN PIK3C2A PILRB PIN1 PIP5KL1 PKD1L1 PLG PLK1 PLOD2 PLXNB2 PMF1 PMF1-BGLAP PNKD PNMA8A POC1B PODN POLD3 POLE4 POLR2B POLR2F POLR2J POU5F1 PPFIBP1 PPIE PPM1J PPP1R11 PPP1R13B PPP1R14C PPP1R1A PRDX1 PRH1 PRH1-TAS2R14 PRIM2 PRMT6 PROC PRODH2 PROSER3 PRPF18 PRR15 PRSS21 PRSS33 PSMA4 PSMB5 PSMC5 PSMD13 PSMD5 PSMD6 PSMG2 PSORS1C1 PTGR3 PTPRN2 PTTG1IP PUM2 PUS3 PYCR3 PYGL PYROXD1 RAB30 RAB38 RAB40C RAB5A RABGAP1L RABGEF1 RABL2A RAD54L RALGAPB RASA4B RBAK-RBAKDN RBM11 RBM26 RBM28 RBM33 RBM5 RCAN3 RFT1 RGN RHD RHNO1 RHOC RIBC2 RNASE6 RNASEH1 RNF114 RNF149 RNF24 ROR1 RPH3A RPH3AL RPL13 RPL17-C18orf32 RPL27A RPL9 RPS23 RPS5 RPS6KC1 RPS9 RRM1 RRN3 RRP12 RRP7A RSPH10B2 RTCB RUMY2 RYK SCAMP5 SCAPER SCLT1 SETD4 SF3A2 SFMBT1 SFXN2 SGCA SH2B1 SH2D7 SH3GL3 SHC3 SIAE SIGLEC11 SIGLEC12 SLC12A6 SLC13A5 SLC17A3 SLC17A5 SLC20A1 SLC24A4 SLC25A23 SLC25A41 SLC26A4 SLC2A1 SLC35F5 SLC39A13 SLC43A1 SLC44A3 SLC4A5 SLFN5 SLIT3 SMAD2 SMC1B SMG5 SMIM12 SMIM20 SMIM24 SMUG1 SNAPC1 SNX14 SNX16 SORBS2 SPA17 SPATS1 SPINT1 SPIRE1 SPON1 SPRYD4 SPTBN1 SPTBN5 SRGAP2C SRPK2 SRRM3 SSBP2 SSX2B SSX7 ST13 ST3GAL2 STEEP1 STIM1 STIM2 STK31 STMP1 STON1 STRIP1 STRN STX17 STXBP2 STXBP4 STXBP6 STYX SULT2A1 SUMF1 SUN1 SVIL SYAP1 SYCP2L SYN3 SYPL2 SZT2 TADA1 TAF1B TAF1C TAF1D TAL2 TALDO1 TANK TAP2 TAS2R31 TAS2R42 TAS2R50 TBC1D22A TBC1D3H TBC1D7-LOC100130357 TC2N TCF19 TCP11 TEAD4 TECTB TEF TEKT1 TENM2 TERF2 TET1 TEX35 THNSL2 TIRAP TLCD3B TMBIM1 TMBIM4 TMCC1 TMED6 TMEM116 TMEM143 TMEM147 TMEM14B TMEM14C TMEM151B TMEM17 TMEM170A TMEM220 TMEM9 TMEM9B TMPRSS9 TMTC1 TNFAIP1 TNKS2 TNRC6A TOMM7 TPCN1 TPRA1 TPST1 TRAIP TRAM2 TRAPPC10 TRAPPC12 TRIM39-RPP21 TRIM52 TRIM6-TRIM34 TSKU TSLIG2 TTC12 TTC32 TULP3 TXNRD1 UFL1 UGT2A1 UGT2B15 UGT2B28 UGT2B7 ULK4 UNC93A UPK1A UPK2 USP17L2 USP17L7 USP39 UVSSA VPS11 VSIG8 VSTM5 VXN WDFY2 WDR11 WDR18 WDR26 WDR27 WDR74 WDR86 WDR88 WEE2 WFDC3 WFIKKN1 WHAMM WHR1 WNT4 XKR9 XRRA1 YIPF7 YJU2B YME1L1 ZC3H3 ZCWPW1 ZDHHC23 ZDHHC4 ZFAND2A ZFP57 ZFYVE21 ZG16B ZMPSTE24 ZNF100 ZNF117 ZNF132 ZNF138 ZNF165 ZNF177 ZNF207 ZNF211 ZNF304 ZNF329 ZNF346 ZNF429 ZNF436 ZNF48 ZNF490 ZNF493 ZNF559-ZNF177 ZNF562 ZNF564 ZNF565 ZNF589 ZNF595 ZNF615 ZNF616 ZNF670 ZNF717 ZNF761 ZNF782 ZNF79 ZNF799 ZNF80 ZNF814 ZSCAN16 ZSCAN25

Column: 12885_2019_6167_MOESM3_ESM.xlsx-Supplementary_Table_16-Unnamed_4
Caption: test to test to detect differences in risk factors and pathological classifications (Additional file **3**)  Additional file 3: Tables S1-S19
Genes (516): AARS1 AARS2 ABHD11 ABO ACACA ACCS ACP6 ACSL6 ACTG1 ACTR8 ADARB2 ADCY1 AGAP9 AGPAT4 AIG1 ALG1L2 ALPP ALX3 AMN AMPH ANKK1 ANKRD55 AP3S2 APIP APOBEC3A_B APOOL ARHGEF19 ARL17A ARL17B ARMH4 ARPIN-AP3S2 ART3 ASB11 ATAD5 ATP23 ATP4A ATXN2L ATXN7 AVIL B3GAT3 BANP BARD1 BBS2 BCR BGLAP BMP8A BNIP1 BRI3 BTN3A2 BTNL3 C17orf75 C17orf78 C1QTNF9B C22orf15 CACHD1 CACNB2 CAPN1 CAPS2 CASP7 CBR1 CCDC125 CCDC137 CCDC163 CCDC174 CCDC7 CCHCR1 CCL3L1 CCL3L3 CCL4L1 CCZ1B CD55 CDC23 CDC42EP1 CDH1 CELSR2 CEP63 CFAP221 CFAP70 CFAP91 CFDP1 CFH CFHR1 CFHR2 CFHR4 CFLAR CHEK1 CLDN4 CLDN7 CLEC1A CLEC3A CMPK2 COG8 COL21A1 COLEC11 CPNE1 CPSF1 CR1 CREM CRHR1 CSMD2 CTAGE15 CTDNEP1 CTNNA1 CTXND1 CYP2D7 CYREN DCAF11 DCTN5 DDX11 DDX25 DDX51 DDX54 DDX59 DEMA1 DENND2B DISP2 DNAAF3 DNAJB7 DNAJC18 DNTTIP1 DOP1B DPP10 DRC4 DRC8 DTX2 EEF1AKMT2 EFCAB13 EIF6 ELAVL1 ELK3 ELP5 EMSY ENOSF1 ERAP1 ERAP2 ERBB3 ERCC6L2 ERGIC2 ERGIC3 FAM194C FAM221A FAM228B FAM234A FAM53B FARSB FBP2 FLVCR1 FN3KRP FNBP4 FOSL1 FPGT FPGT-TNNI3K FRG2C FTSJ3 GABRB1 GABRP GARIN1A GARIN5A GBP3 GCFC2 GET4 GFUS GGCT GJA4 GJC1 GLIPR1 GLIPR1L2 GLMP GNB1 GNMT GNPDA2 GREP1 GRIP1 GSDMA GSTA2 GSTM3 GSTM4 GSTM5 GTPBP4 GUCA1A GUCA1B HBS1L HIVEP3 HLA-A HLA-B HLA-C HLA-DPB1 HLA-DQA1 HLA-DQB1 HLA-DRB1 HLA-DRB5 HLA-G HSD17B12 HSP90B1 HSPB6 HUS1 HYLS1 IFT46 IGF2R IMMT INHBB IQGAP1 IRF1 JADE3 JMJD1C KANK3 KCNC4 KIF26B KLHDC4 KLHL10 KLHL32 KLHL5 KLHL7 KLRB1 KLRF2 KNL1 LDAH LDHC LEKR1 LIAS LIAT1 LINC02210-CRHR1 LRRC41 LRRC61 LRRFIP1 LSM6 MAB21L4 MAG MAJIN MAPK9 MAPKAPK5 MAPT MBOAT1 MBTPS2 MDGA1 MEIKIN MEIOB MESD METTL2B MGAT1 MGST1 MICA MICAL1 MIEF1 MIER3 MIP MIPEP MLYCD MMACHC MMP11 MMP2 MMP27 MMUT MOCOS MRE11 MRPL19 MRPS10 MSLN MT4 MTG2 MTHFS MTHFSD MTO1 MTRF1L MUC22 MYBPHL MYRF N4BP2L2 NADSYN1 NANOS3 NBPF20 NBPF3 NCAM1 NECAB2 NFYC NGDN NGRN NHEJ1 NOC4L NOMO2 NOMO3 NPIPA1 NPR2 NQO2 NRIP3 NRL NSFL1C NT5C3B NTPCR NUDT2 NUP160 NUP62 OAF OR10H1 OSGIN1 OXNAD1 P2RX2 P2RX6 PANX1 PAX8 PAXIP1 PCNX2 PCSK7 PDHX PDPR PEX3 PGRMC1 PHC2 PHF21B PIDD1 PIEZO1 PIGN PILRA PILRB PKD1L1 PLG PLK1 PMF1 PMF1-BGLAP PNKD PODN POGLUT1 POLD3 POLE4 POLR2B POLR2D POLR2F POLR2J POU5F1 PP2D1 PPFIBP1 PPP1R13B PPP1R14C PPP1R1A PRH1 PRH1-TAS2R14 PRMT6 PROC PRODH2 PROSER3 PRPF18 PRR15 PRSS21 PSMC5 PSMD13 PSMD6 PSMG2 PTTG1IP PUS3 PYCR3 RAB40C RAB5A RABGEF1 RABL2A RAD54L RALGAPB RASA4B RBM26 RBM28 RBM33 RCAN3 RGN RIBC2 RITA1 RNASEH1 RND2 RNF149 RNF213 RNF39 ROR1 RPH3AL RPL13 RPL27A RPL9 RPS23 RPS6KC1 RRP7A RSPH10B2 RYK SATL1 SCAMP5 SCAND3 SETD4 SFXN2 SGSH SH2D3A SH3GL3 SIAE SIGLEC11 SIGLEC12 SLC16A13 SLC17A3 SLC23A3 SLC24A4 SLC25A22 SLC25A23 SLC26A4 SLC35F5 SLC43A1 SLC44A3 SLC4A5 SLC5A9 SMAD2 SMC1B SMG5 SMIM12 SMUG1 SNX14 SPA17 SPATS1 SPG7 SPIRE1 SPRYD4 SRGAP2C SRPK2 SSBP1 SSX2B SSX7 ST20-MTHFS ST3GAL2 STATH STIM2 STMP1 STRA8 STRIP1 STX2 STXBP6 SULT2A1 SUN1 TADA1 TAF1B TALDO1 TANK TAP2 TAS2R31 TAS2R4 TBC1D22A TBC1D3H TCF19 TCF20 TCP11 TECTB TEF TERF2 TET1 TEX35 THNSL2 TMBIM1 TMBIM4 TMCC1 TMED6 TMEM143 TMEM151B TMEM17 TMEM170A TMEM185A TMEM258 TMEM79 TMEM9B TMTC1 TNKS2 TOM1L1 TPST1 TRAM2 TRAPPC10 TSKU TTC12 TTC32 UAP1L1 UFL1 UGT2A1 UGT2B28 UNK VAT1 VPS39 VSTM5 VXN WDR11 WDR18 WDR26 WDR86 WDR90 WFDC3 WHAMM WNT2B WNT4 WWOX XKR9 XPNPEP3 XRRA1 YBEY YJU2B ZC3H3 ZDHHC4 ZFAND2A ZFP57 ZNF117 ZNF132 ZNF138 ZNF207 ZNF304 ZNF346 ZNF429 ZNF436 ZNF48 ZNF490 ZNF589 ZNF595 ZNF615 ZNF616 ZNF717 ZNF782 ZNF79 ZNF814 ZSCAN16 ZSCAN25

Column: 12885_2019_6167_MOESM3_ESM.xlsx-Supplementary_Table_17-Unnamed_4
Caption: test to test to detect differences in risk factors and pathological classifications (Additional file **3**)  Additional file 3: Tables S1-S19
Genes (118): AJUBA ALX3 AMPH ANXA8 APIP ATXN10 BRCA1 CAPN1 CCDC137 CCDC7 CDH1 CENPQ CMPK2 CYP2D6 DDX11 DDX51 DEMA1 DNAJC15 DPP10 EMC10 ENOX1 ERBB3 ERGIC3 FLVCR1 GARIN5A GATD1 GBP3 GGT5 GJC1 GLIPR1 GNMT GNPDA2 GRIP1 GSTM1 GSTM2 HAUS4 HLA-A HLA-B HLA-C HLA-DPB1 HLA-DQA1 HLA-DQB1 HLA-DRB1 HSP90B1 IFT46 KCNC4 KLHDC4 KLHL7 LDHC LIAS MAJIN METTL27 MICA MIP MMP2 MMP27 MRE11 MRPS10 NADK NBPF3 NOA1 NOC4L NOMO2 NOMO3 NUP62 OXLD1 PANX1 PBLD PDE6G PDHX PDPR PHLDB1 PIDD1 PNMA8A POLE4 PRH1 PRH1-TAS2R14 PRMT6 PSMA4 RND2 RPH3AL RPL9 SIGLEC11 SIGLEC12 SIRAL2 SLC25A22 SLC25A41 SLC4A5 SMG5 SMUG1 SNX14 SPECC1L SPRYD4 ST13 STIM2 STMP1 STRIP1 TALDO1 TAS2R42 TAS2R46 TEF TET1 TEX35 TMBIM4 TNKS2 TRAPPC10 UGT2B15 VAT1 VSTM5 WDR11 XKR9 YIPF7 ZC3H3 ZFP57 ZNF138 ZNF490 ZNF615 ZNF814
